Paper: PMC5142791 (part 2 of 3)
Source: Rummagene, which extracts columns of genes from supplementary tables. Genes are given as human symbols even where the study used another organism, and not in the table's order.

Column: pone.0167585.s006.xlsx-S2B-Unnamed_7
Genes (1503): A2M, A4GNT, AARS1, ABCB11, ABCC1, ABCC3, ABCF2, ABHD14A, ABI2, ABL2, ACAA1, ACADS, ACD, ACOT7, ACSF2, ACTG1, ACTR3, ACVR2A, ADAMTS5, ADCY1, ADCY10, ADGRG1, ADI1, ADPRH, ADPRM, ADRB2, AFM, AGBL5, AGL, AGO2, AGPAT3, AHNAK2, AIMP2, AKAP12, AKAP7, AKAP9, AKR1A1, AKT3, AKTIP, ALAD, ALDH2, ALDH3A2, ALDH6A1, ALDH8A1, ALG3, ALKBH1, ALOX5, AMFR, ANK2, ANKH, ANKLE2, ANKRD11, ANKRD55, ANP32A, ANP32E, AP1G1, AP2S1, AP3S2, APEX2, APMAP, APOBEC3C, APPL2, APRT, AQP1, AQP9, ARAP1, ARB2A, ARF1, ARF3, ARF6, ARHGAP26, ARHGAP35, ARHGEF3, ARHGEF7, ARK2N, ARL6IP5, ARMCX1, ARPC5L, ARRB1, ARTN, ASAH1, ASF1B, ASIC2, ASPM, ASPN, ATAD2B, ATAD5, ATF7IP, ATG14, ATMIN, ATP12A, ATP13A1, ATP13A3, ATP1B4, ATP2A2, ATP2B3, ATP2C2, ATP6V0A1, ATP6V0C, ATP8A2, ATRN, ATXN1, AUNIP, AURKA, AURKB, AUTS2, AVL9, AZGP1, B3GALNT1, B3GALT2, B3GALT4, B4GALNT1, B4GALT5, B9D1, BAALC, BAZ1A, BBOF1, BCKDHB, BCL2L2, BEND5, BHLHE41, BICRAL, BIN1, BIRC5, BLM, BOP1, BORA, BPIFA1, BRCA1, BRD7, BRMS1, BSPRY, BTD, BUB1, BUB1B, C1QL1, C1QTNF3, C1RL, C2orf68, C3, C5AR1, C9orf78, CA3, CACNG4, CACYBP, CAMSAP2, CAPN11, CARHSP1, CASP9, CAST, CAV2, CAVIN3, CBFB, CBS, CBX2, CBX3, CCDC25, CCDC28B, CCDC59, CCDC6, CCDC86, CCL7, CCL8, CCNA2, CCNB1, CCNB2, CCNE1, CCNE2, CCNF, CCNG2, CCNI, CCNK, CCR10, CCT5, CCT8, CD200, CD302, CD40, CD59, CDC14B, CDC20, CDC25A, CDC25B, CDC25C, CDC45, CDC6, CDC7, CDCA3, CDCA4, CDCA8, CDH11, CDH15, CDK1, CDK16, CDK2, CDK20, CDK9, CDKL3, CDKN3, CDT1, CEBPB, CENPA, CENPE, CENPF, CENPI, CENPN, CENPT, CENPU, CEP152, CEP162, CEP290, CEP55, CEP85, CERK, CFD, CFH, CFL1, CFLAR, CGGBP1, CHAC1, CHAD, CHAF1A, CHAF1B, CHEK1, CHEK2, CHML, CHMP1A, CHMP7, CHORDC1, CHP1, CHPF2, CHRD, CHRNA1, CHRNA5, CIAO1, CIAO2B, CIAPIN1, CIB2, CIRBP, CKAP2, CKAP5, CKS2, CLDN14, CLDN5, CLEC4A, CLINT1, CLN5, CLN8, CLPTM1, CLTB, CLU, CMC2, CNMD, CNOT9, COL14A1, COL16A1, COL2A1, COL6A2, COL8A2, COPE, COQ4, COQ9, COX7A1, COX7C, CPQ, CRABP1, CRCP, CREB3L2, CREBL2, CREG1, CRHR1, CRIM1, CRK, CRY2, CSDE1, CSE1L, CSF2RA, CSHL1, CSNK1G2, CSTF2, CSTF2T, CTDSPL, CTNNB1, CTNND1, CTPS1, CTPS2, CTRB2, CTSV, CTTN, CUX1, CX3CR1, CXCL12, CYB5A, CYCS, CYP3A7-CYP3A51P, CYP4F3, CZIB, DAB2, DARS2, DBF4, DBNDD1, DCAF15, DCAF17, DCLRE1A, DCLRE1C, DCN, DCTD, DCUN1D4, DDIT3, DDX11, DDX19A, DDX21, DDX27, DDX28, DDX39A, DDX41, DDX49, DECR1, DEPDC1, DES, DESI1, DGKG, DGLUCY, DGUOK, DHCR7, DHFR, DHODH, DHRS12, DHTKD1, DICER1, DIMT1, DIO2, DIXDC1, DKC1, DKK3, DLG3, DLGAP5, DMBT1, DNA2, DNAAF5, DNAI1, DNAJB6, DNAJC22, DNAJC9, DNASE1L1, DNMT3B, DNTTIP2, DOCK4, DOK1, DONSON, DPM2, DPP3, DPT, DPYSL2, DR1, DRC4, DSCC1, DST, DTL, DUS2, DUSP14, DUSP22, DUSP4, DZIP1, E2F1, E2F8, EBF2, ECEL1, ECI2, ECM2, ECT2, EDC4, EDNRA, EEF1A1, EEIG1, EFCAB14, EGFR, EGLN1, EIF3B, EIF3F, EIF3G, EIF3L, EIF4B, EIF4G1, EIF4H, ELK1, ELL, ELMO3, ELN, ELOVL2, ELOVL5, ELOVL6, EML3, EMX2, ENPEP, ENPP2, ENTPD1, EPB41L1, EPB41L2, EPB41L4A, EPHX2, EPN2, EPOR, EPS15L1, ERCC6L, ERGIC2, ESPL1, ESRP1, ESRP2, ETHE1, EVL, EXO1, EXOSC9, EZH2, F13A1, FAF2, FAM107A, FAM114A1, FAM114A2, FAM13B, FAM168A, FANCA, FANCG, FANCI, FAR2, FASTKD5, FBLN5, FBXL6, FBXO28, FBXO31, FBXO42, FBXO5, FBXW4, FCAR, FCER1A, FCGBP, FDFT1, FEN1, FERRY3, FFAR2, FGF14, FGF18, FGGY, FKBP1A, FKBP9, FLNB, FLRT2, FLT1, FMO3, FMOD, FMR1, FN1, FNTA, FOCAD, FOSL1, FOXD1, FOXK2, FOXL1, FOXM1, FOXN3, FRY, FRZB, FYCO1, FZD6, G3BP1, G6PC3, G6PD, GABARAPL1, GABPB1, GABRA1, GABRE, GADD45GIP1, GALC, GALNS, GALNT11, GAN, GAPDH, GAPVD1, GAS6, GAS7, GATA4, GATAD1, GATAD2A, GCH1, GCLC, GCLM, GCNT4, GDI1, GEMIN2, GFRA1, GGCT, GGH, GID4, GIGYF2, GINS1, GINS2, GINS3, GJA1, GJA4, GLDC, GLI2, GLP1R, GLT8D1, GLT8D2, GMFB, GMPR, GNA15, GNAS, GNAT3, GNG11, GNG12, GNRH2, GOLGA1, GOLGB1, GORASP2, GOSR2, GOT2, GPATCH2, GPD2, GPI, GPM6B, GPR173, GPR19, GPRC5A, GPRC5B, GPSM2, GRB10, GRINA, GRK6, GRP, GRSF1, GSN, GSPT2, GSTZ1, GTF2H4, GTF3C4, GTPBP3, GTPBP4, GTSE1, GYPC, H2AX, H2AZ2, H3C10, H4C8, HACL2, HADHB, HAL, HAUS5, HBE1, HBP1, HBQ1, HDAC3, HDAC6, HDGF, HDLBP, HECW1, HELLS, HERC5, HGH1, HIGD1B, HIPK3, HJURP, HK2, HK3, HLA-DMA, HLA-DPA1, HLA-DPB1, HLA-DRA, HLF, HMG20B, HMGB1, HMGCR, HMGN1, HMMR, HNF1A, HNMT, HNRNPA2B1, HNRNPAB, HOMER1, HOXB2, HOXC11, HOXC13, HPGDS, HPRT1, HPS5, HPSE, HRH3, HSBP1, HSD17B1, HSP90AA1, HSP90AB1, HSPBP1, HSPD1, HSPH1, HTATSF1, HTR4, HTRA2, HYAL2, HYI, ICA1, ID1, ID4, IDH2, IDH3A, IDS, IFIT2, IFIT3, IFITM1, IFNGR2, IFT56, IGBP1, IGF1, IGFBP5, IHH, IK, IL16, IL19, IL24, IL9R, ILRUN, IMPDH1, IMPDH2, ING1, INPP5B, INSIG1, INSL6, INSRR, INTS7, INTS9, IP6K2, IPO9, IRF3, ISCU, ISOC2, ITCH, ITGA2B, ITGB5, ITGBL1, ITM2B, ITPR3, IVNS1ABP, JAK1, JAM2, JAM3, JCAD, JMJD4, JMJD6, JMJD7, JPH3, KANK1, KAT6A, KATNB1, KCNA5, KCNAB1, KCNG1, KCNH6, KCTD12, KCTD5, KDM3B, KERA, KIAA0930, KIF11, KIF13B, KIF14, KIF15, KIF18A, KIF18B, KIF20A, KIF20B, KIF23, KIF2C, KIF4A, KIFC1, KIT, KLF1, KLF4, KLHDC10, KLHDC2, KLHDC4, KLHL11, KLHL21, KLHL7, KLRC3, KLRD1, KNTC1, KPNA1, KPNA4, KPNA6, KREMEN2, KRT10, KRT24, KRT31, KRT36, KYAT3, KYNU, LAD1, LAIR2, LAMA2, LAMA3, LAMA4, LAMB2, LAPTM4B, LARP4, LARP4B, LARS1, LCAT, LCT, LDLRAP1, LDOC1, LEPROT, LGALS3, LIG1, LIG3, LIMCH1, LIN28A, LMBRD1, LMNB1, LOC728392, LONP1, LONRF3, LPAR1, LPAR2, LPCAT1, LRFN4, LRIF1, LRIG1, LRP8, LRPAP1, LRRC37A2, LRRC59, LRRC8B, LRRN3, LSM4, LSM5, LSR, LST1, LXN, LYSET, MAD2L1, MAF, MAGEA1, MAGOHB, MANBA, MAP2, MAP2K3, MAP4K4, MAPK7, MARCHF6, MAT1A, MAU2, MBD5, MBOAT7, MC1R, MCAM, MCM10, MCM2, MCM3, MCM3AP, MCM4, MCM6, MCOLN3, MEAK7, MED14, MED24, MEF2A, MEF2C, MELK, MELTF, MEOX1, MEOX2, MFAP5, MFN1, MGAT3, MID1IP1, MID2, MIS18A, MITF, MKI67, MKNK2, MLF1, MLF2, MLLT10, MLLT11, MMP20, MMP24, MMP24OS, MN1, MNAT1, MOAP1, MOB1A, MOCS1, MON1B, MORC4, MORF4L1, MORF4L2, MOS, MPHOSPH9, MPP2, MRE11, MRM2, MRPS14, MRPS18B, MSANTD2, MSH2, MSH6, MSX2, MT2A, MT3, MTDH, MTF2, MTHFSD, MTO1, MTPAP, MUS81, MXD3, MXD4, MYBL1, MYBL2, MYH10, MYL4, MYO5C, MYOM2, MZF1, N4BP1, N4BP2L1, N4BP2L2, NAA15, NAP1L3, NAT1, NAT10, NBAS, NCAPD3, NCAPG, NCAPG2, NCAPH, NCOA3, NCS1, NDC80, NDN, NDUFA10, NDUFA6, NEBL, NEDD9, NEIL3, NEK2, NEK9, NELFA, NEMP1, NETO2, NEUROG2, NF1, NF2, NFATC2IP, NFKB1, NFU1, NGDN, NINJ2, NKIRAS2, NKRF, NMU, NOC2L, NOLC1, NOP16, NOP53, NOP56, NPHP1, NPR2, NQO1, NR2F6, NR3C1, NRCAM, NSD1, NSD2, NUDT15, NUDT3, NUDT4, NUFIP1, NUMB, NUP107, NUP62, NUP62CL, NUP93, NUSAP1, NVL, OAS3, OASL, OCEL1, OCRL, OGDHL, OGFOD1, OGFRL1, OIP5, OLFML3, OMD, OPA1, OR2S2, ORC1, OS9, OSBPL1A, OSGEPL1, OTULINL, OVOL1, OXA1L, P2RX4, PADI3, PAF1, PAFAH1B1, PAGE1, PAK1IP1, PAK2, PAK4, PALS1, PAM, PAQR4, PARK7, PARP12, PARP2, PARP3, PARP4, PARPBP, PARVA, PATJ, PBK, PBXIP1, PCLAF, PCM1, PCNA, PCSK5, PDCD4, PDE1A, PDE6A, PDGFC, PDGFD, PDGFRL, PDHA1, PDHB, PDHX, PDK3, PDLIM2, PDLIM4, PDLIM5, PDPR, PDSS1, PDZRN3, PECAM1, PER2, PEX11B, PEX13, PEX14, PFKFB2, PFKL, PFKM, PFKP, PGF, PGM1, PGRMC2, PHEX, PHF10, PHF3, PHF7, PHKA1, PHKA2, PHLDA1, PHLPP2, PIGA, PIGH, PIK3IP1, PIK3R1, PIMREG, PIN4, PINK1, PIR, PKMYT1, PKP2, PKP4, PLAAT1, PLAC1, PLAGL2, PLCB1, PLCH1, PLCXD1, PLD1, PLEKHA6, PLEKHM1, PLK1, PLK2, PLK4, PLOD2, PLP1, PLP2, PLPP1, PLPP3, PLSCR4, PLXDC2, PML, PNO1, PNP, PNRC1, PNRC2, PODNL1, POFUT1, POLA2, POLD1, POLE2, POLQ, POLR1G, POLR2C, POLR2D, POLR2H, POLR3G, PON2, PPAT, PPFIA1, PPIA, PPM1E, PPM1G, PPP1R7, PPP2R1A, PPP2R1B, PPP3CC, PPP5C, PRC1, PRDM2, PRDM4, PRDX6, PRKCH, PRKCI, PRMT1, PROSER1, PRPF31, PRPF40A, PRR7, PSD3, PSEN1, PSIP1, PSMD10, PSMD3, PSME3, PSME3IP1, PSME4, PSPH, PSRC1, PTBP1, PTDSS2, PTGER3, PTGER4, PTH, PTOV1, PTP4A2, PTPN1, PTTG1, PUM1, PUM3, PUS7L, PYCR3, QSER1, R3HCC1, RAB5A, RAC1, RACGAP1, RAD51, RAD51AP1, RAD51D, RAD54B, RAD54L, RALA, RALB, RALGPS1, RAPGEF4, RAPGEF5, RARA, RASL12, RASSF2, RBBP7, RBFOX2, RBM14, RBM42, RBM5, RBMXL2, RCBTB2, RECK, RECQL4, REEP4, RELA, REN, RETREG2, RFC3, RFC4, RFC5, RFWD3, RGCC, RGS10, RGS4, RHBDF2, RHEB, RHOD, RIN2, RIPK1, RIPK4, RIPPLY3, RMC1, RMDN3, RMI1, RMND5A, RNASEH1, RNASEH2A, RNF114, RNF187, RNF24, RNF8, RNFT2, RNMT, RNPS1, RPAP3, RPGRIP1, RPIA, RPL11, RPL14, RPL22, RPL26, RPL29, RPL3, RPL4, RPL9, RPLP1, RPS14, RPS16, RPS27L, RPS28, RPS3, RPS4X, RPS6KA6, RPS8, RRM2, RRP12, RRP15, RSRC1, RTN1, RXRA, S100A12, S100A13, S100A4, SAMD4A, SARAF, SAXO6, SCAMP5, SCN1A, SCUBE2, SDAD1, SDHD, SDS, SEC22B, SEC61A2, SENP2, SENP5, SEPTIN4, SERHL2, SERINC1, SERPINB1, SERPINB6, SERPINE2, SERPINF1, SESN1, SEZ6L2, SF3A3, SF3B3, SFRP4, SFTPB, SFTPC, SFXN1, SGSM2, SH3GL1, SH3PXD2A, SHB, SHCBP1, SHISAL1, SHMT2, SHROOM2, SIGLEC15, SIM2, SINHCAF, SIX1, SIX2, SKAP1, SKP2, SLC11A1, SLC19A1, SLC23A2, SLC25A1, SLC25A12, SLC25A16, SLC29A2, SLC35A2, SLC35D2, SLC35E2B, SLC35F6, SLC38A7, SLC39A8, SLC3A2, SLC44A4, SLC4A1AP, SLC52A2, SLC66A2, SLC68A1, SLC6A8, SLC6A9, SLC7A5, SLCO4A1, SLFN12, SLIT2, SMARCA2, SMC1A, SMC2, SMC3, SMC4, SMC5, SMG7, SMIM14, SMOX, SMPD1, SMPD3, SMPDL3A, SMUG1, SMYD5, SNAI1, SNAP23, SNRK, SNRPA, SNRPA1, SNRPB, SNW1, SNX1, SNX10, SNX3, SOBP, SORBS2, SORL1, SOS1, SOX11, SPAG5, SPAM1, SPANXC, SPARC, SPART, SPAST, SPATA2, SPATA7, SPC25, SPDL1, SPEG, SPG7, SPON1, SPRR3, SPTBN1, SPTBN4, SPTSSA, SQLE, SRPK1, SRSF4, SRSF5, SRY, SSR2, SSX2IP, STAM, STARD13, STAU1, STC1, STIL, STK26, STK32B, STMN1, STX12, STX18, STX1A, STX3, STXBP6, SUCLG2, SUGP2, SULT1C2, SUPV3L1, SUSD4, SUSD5, SUSD6, SUV39H1, SVEP1, SVIL, SWAP70, SYN1, SYNC, SYNE3, SYNGR1, SYNGR4, SYNJ1, SYNPO, SZRD1, TACC3, TAP2, TAPBPL, TATDN2, TBC1D19, TBC1D22A, TBC1D9, TBK1, TBX5, TCEAL2, TCEAL4, TCP11L1, TDG, TDO2, TDRD3, TEAD4, TEDC2, TENM4, TESK1, TEX28, TFPI, TFRC, TGFB3, TGFBR2, TGIF2, TGOLN2, THAP4, THBS4, THOC2, THPO, THRA, THSD4, TIMELESS, TIMM17A, TIMM17B, TIMM23, TIMM8A, TK1, TLX2, TMED10, TMEM106C, TMEM147, TMEM161A, TMEM185B, TMEM204, TMEM208, TMEM243, TMEM50A, TMEM51, TMEM59, TMEM80, TMEM97, TMPO, TMT1A, TMX4, TNC, TNFRSF10B, TNFRSF14, TNFRSF9, TNIP1, TNKS, TNRC6B, TNS3, TOMM34, TOMM70, TOP1, TOP2A, TOX4, TPI1, TPM1, TPMT, TPSAB1, TPSB2, TPT1, TPX2, TRAF3, TRAPPC10, TRAPPC3, TREM1, TREML2, TRIB1, TRIB3, TRIM24, TRIM31, TRIM48, TRIM62, TRIM68, TRIM8, TRIO, TRIOBP, TRIP13, TRO, TROAP, TSC22D2, TSEN34, TSHR, TSPAN4, TTC23, TTC38, TTK, TTLL4, TTLL5, TTLL7, TUBA1B, TUBA1C, TUBA4B, TUBB, TUBB3, TUBB4B, TUBG1, TXNIP, TXNRD1, TYMS, U2AF1, U2AF2, UBA2, UBAP2, UBE2A, UBE2C, UBE2I, UBE2J1, UBE2N, UBE2S, UBXN1, UCHL1, UCHL5, ULK2, UNC119B, UQCR11, UQCRC2, URB2, USB1, USO1, USP10, USP15, USP22, USP29, USP4, VAMP3, VARS1, VASH1, VASH2, VCP, VEGFA, VIPAS39, VNN1, VPS35, VPS51, VPS53, VRK3, VSTM4, VTI1B, VWA5A, WAPL, WASF2, WASL, WBP1L, WDCP, WDHD1, WDR26, WDR4, WDR77, WDR82, WIPF2, WWOX, XPA, XPNPEP2, XPO1, XPO4, XPOT, XRCC4, YIF1B, YIPF1, YIPF4, YIPF6, YWHAZ, ZBTB43, ZCCHC24, ZDHHC13, ZFPM2, ZFYVE26, ZKSCAN1, ZMYM6, ZMYND8, ZNF106, ZNF107, ZNF132, ZNF154, ZNF165, ZNF185, ZNF200, ZNF224, ZNF227, ZNF358, ZNF365, ZNF395, ZNF423, ZNF426, ZNF444, ZNF473, ZNF528, ZNF571, ZNF606, ZNF614, ZNF8, ZNHIT6, ZSCAN32, ZWINT

Column: pone.0167585.s006.xlsx-S2B-Unnamed_12
Genes (1554): AAAS, AARS1, AASDHPPT, AASS, AATF, ABCB7, ABCC1, ABCC2, ABCC5, ABCD1, ABCD4, ABCF3, ABHD11, ABHD14A, ABHD6, ABO, ACAA1, ACADM, ACD, ACLY, ACOT7, ACOX3, ACTB, ACTG1, ACTN4, ACTR5, ACVR1B, ACVR2A, ACYP2, ADAM18, ADAMTS8, ADCY10, ADGRG1, ADGRL1, ADH5, ADI1, ADIPOR2, ADORA1, ADPRH, ADPRM, ADRA1A, ADRB2, ADRM1, AFF1, AFF3, AFF4, AGO2, AGPAT1, AGPAT5, AIMP2, AKAP7, AKAP9, ALDOA, ALG3, ALKBH1, ALPI, ANK1, ANK3, ANKRD27, ANP32A, ANXA7, ANXA9, AOC1, AP1AR, AP1G1, AP2S1, AP3B2, AP3M2, APEX2, APLP1, APOBEC3C, APOC3, APOOL, ARF1, ARF6, ARFGAP3, ARHGAP26, ARHGAP35, ARHGDIA, ARHGDIG, ARHGEF12, ARHGEF26, ARHGEF3, ARID5B, ARIH1, ARK2N, ARL6IP5, ARMCX1, ARMCX5, ARMH3, ASAH1, ASAP1, ASAP2, ASCL1, ASF1B, ASH2L, ASNSD1, ASPM, ATAD5, ATF7IP, ATG14, ATM, ATP11A, ATP13A1, ATP1A3, ATP1B3, ATP2A1, ATP2A2, ATP2C2, ATP5MG, ATP5MJ, ATP6AP1, ATP6V0A1, ATP6V0C, ATP6V0D1, ATP6V1B1, ATP6V1C1, ATP6V1D, ATP9A, ATXN2, AUH, AUNIP, AURKA, AURKB, B3GALNT1, BAALC, BBOF1, BCAP31, BCKDHB, BCLAF1, BDH2, BEND5, BET1, BICRAL, BIRC5, BLM, BLNK, BMP2K, BNIP3L, BOP1, BRCA1, BRD2, BRF2, BRINP3, BSPRY, BTD, BTG1, BTG2, BTN2A2, BUB1, BUB1B, C1QL1, C1RL, C1orf35, C2orf68, C5AR1, C8orf33, C9orf78, CACNB3, CACNG4, CAD, CALM1, CALM3, CAMK1G, CAMLG, CAMSAP2, CAND1, CANX, CAPN11, CAPN5, CAPNS1, CASD1, CASKIN2, CASP4, CASP6, CASP8, CASP9, CBFB, CBS, CBY1, CC2D1A, CCDC25, CCDC40, CCDC85B, CCDC90B, CCL7, CCNA2, CCNB1, CCNB1IP1, CCNB2, CCNC, CCNE2, CCNF, CCNG2, CCNI, CCT5, CD164, CD302, CD44, CD58, CD59, CD81, CDC14B, CDC20, CDC25A, CDC25B, CDC25C, CDC37L1, CDC40, CDC45, CDC6, CDC7, CDCA3, CDCA8, CDH1, CDK1, CDK16, CDK2, CDK5R1, CDK9, CDKL3, CDKN3, CDT1, CEBPB, CENPA, CENPE, CENPF, CENPI, CENPN, CENPT, CENPU, CEP152, CEP55, CEP85, CERK, CERS2, CES2, CFAP20, CFAP69, CFL1, CFLAR, CHAD, CHAF1A, CHAF1B, CHEK2, CHI3L2, CHML, CHMP1A, CHMP7, CHP1, CHRD, CHRNG, CIAO2B, CIAPIN1, CIB2, CIRBP, CKAP5, CLDN3, CLDN4, CLEC4A, CLINT1, CLIP3, CLN5, CLPTM1, CLTC, CLUL1, CNOT1, CNOT2, CNOT3, CNOT7, CNOT8, COASY, COG4, COL4A1, COL4A2, COL4A6, COPE, COQ9, COX7C, CP, CPSF6, CPT1A, CREBL2, CROT, CRYBB2, CSDE1, CSF2RA, CSNK2B, CSPG5, CTBS, CTCF, CTNND2, CTPS1, CTSA, CTSV, CTTN, CUL5, CUX1, CX3CR1, CXCL13, CYB5A, CYBC1, CYBRD1, CYC1, CYP20A1, CYP27A1, CYTH4, DAZAP2, DBF4B, DBN1, DBNDD1, DBP, DCAF15, DCLRE1C, DCTD, DCTN6, DDX10, DDX11, DDX18, DDX23, DDX28, DDX39A, DDX41, DDX49, DDX50, DECR1, DEPDC1, DGAT1, DHFR, DHODH, DHRS12, DHTKD1, DHX16, DHX30, DICER1, DIXDC1, DLGAP2, DLGAP4, DNA2, DNAI7, DNAJB1, DNAJB4, DNAJB9, DNAJC16, DNAJC4, DNASE1, DOCK3, DOCK6, DOK1, DONSON, DOP1A, DPM2, DPP3, DPYD, DRC4, DRG2, DROSHA, DSCC1, DSTYK, DTL, DTNA, DTWD1, DUS2, DUSP11, DUSP22, DUSP4, DVL3, DYM, DYNC1I2, DYNC2H1, DYRK1B, DYSF, DZIP3, E2F1, E2F5, E2F8, ECPAS, ECT2, EDC4, EEF1A1, EEF1A2, EEF2KMT, EFHD1, EGFR, EID1, EIF1, EIF2S2, EIF3B, EIF3E, EIF3G, EIF3L, EIF4B, EIF4EBP1, EIF4G1, ELAVL1, ELMO2, ELMO3, ELOVL2, ELOVL5, ELOVL6, ENG, EPHA3, EPHX2, EPN2, EPN3, EPS15, EPS15L1, ERAL1, ERAP2, ERBB4, ERCC5, ERCC6L, ERG28, ERLIN2, ESPL1, ESR1, ESRP1, ESRP2, ETF1, ETHE1, EVI2A, EVL, EXO1, EXOSC8, EXOSC9, EYA2, EZH2, EZR, F3, FA2H, FADD, FAF2, FAM149B1, FAM50B, FANCA, FANCG, FANCI, FAS, FASTKD1, FBXL18, FBXL4, FBXL6, FBXL7, FBXO34, FBXO5, FBXW4, FCAR, FDX1, FEN1, FGD1, FGF14, FGF22, FGF4, FGFR1, FGFR3, FGGY, FKBP1A, FKBP2, FKBP4, FLOT2, FLT1, FMO3, FMO5, FNDC3A, FOSL1, FOXD1, FOXL2, FOXM1, FRY, FRZB, FSTL4, FTL, FUCA1, FZD1, G6PC3, G6PD, GAK, GALC, GALNS, GALNT11, GALNT14, GALNT6, GAPDH, GAPVD1, GATA2, GATA4, GATAD2A, GBP2, GCLM, GDF15, GDI1, GDPD3, GEMIN4, GGA2, GGA3, GGH, GIGYF2, GINS1, GINS2, GINS3, GLA, GLB1L, GLCE, GLDC, GLRX, GLT8D1, GM2A, GMPR, GMPR2, GNA15, GNAS, GNAZ, GNG12, GNG4, GNL3L, GOLGA1, GOT2, GPAA1, GPBP1L1, GPD2, GPI, GPM6B, GPRC5A, GPSM2, GRAMD1C, GRB10, GRB2, GRINA, GRK6, GRM7, GRN, GRSF1, GSDMB, GSE1, GSTK1, GSTZ1, GTF2B, GTF2H5, GTF2IRD1, GTF3C1, GTF3C2, GTSE1, GYPC, GZMM, H2AX, H2AZ2, HACL2, HAL, HAUS5, HBP1, HBQ1, HCFC1, HDAC6, HELLS, HERC5, HEXIM1, HEY2, HFE, HGH1, HGS, HIC2, HIGD1A, HIP1, HIPK3, HJURP, HLA-DPA1, HLA-DPB1, HLF, HMCES, HMGCR, HMGN3, HMMR, HNF4G, HNMT, HNRNPAB, HNRNPDL, HNRNPH1, HNRNPH2, HNRNPUL2, HOXB2, HPS1, HRAS, HRH3, HSBP1, HSF1, HSP90AB1, HSPA9, HSPB1, HSPB8, HSPBP1, HTRA2, HYI, ICA1, IDH3A, IFIT2, IFNGR1, IFNGR2, IFT46, IGBP1, IGFBP5, IL13RA1, IL15, IL16, IL17B, IL19, IL20RA, IL27RA, ILRUN, IMP3, IMPDH1, IMPDH2, ING3, INPP1, INPP5B, INSIG1, INSL6, INTS9, IPCEF1, IPO5, IPO9, IQCK, IRAG2, IRF3, ISCU, ISYNA1, ITGA5, ITM2B, ITPR1, ITPR3, JAK1, JMJD4, JMJD6, JMJD7, JPT1, JUP, KANK1, KAT6A, KAT7, KATNB1, KCNC1, KCNH6, KCNK15, KCNK3, KCNK7, KCNMA1, KCNN2, KCTD12, KCTD13, KCTD15, KDM2A, KDM3A, KIF11, KIF13B, KIF14, KIF15, KIF18A, KIF18B, KIF20A, KIF24, KIF2C, KIF4A, KIFC1, KLHDC4, KLHL9, KLK13, KNTC1, KPNA1, KPNA2, KRT10, KRT18, KRT19, KRT3, KRT31, KRT37, KYAT3, LACTB2, LAMTOR3, LARP1, LARP4B, LASP1, LCAT, LDAF1, LDLR, LDOC1, LEPROT, LEPROTL1, LETM1, LETMD1, LGALS3, LHFPL2, LIAS, LIG1, LIG3, LIMCH1, LIPF, LIPT1, LLGL2, LMNB1, LONP1, LPAR6, LPCAT3, LPP, LRFN4, LRIG1, LRIG2, LRP8, LRRC59, LSM1, LSM4, LSM6, LSR, LSS, LXN, M6PR, MACROH2A1, MAD2L1, MAGEA1, MAN1A2, MAP1B, MAP1LC3B, MAP1S, MAP3K8, MAP4, MAP9, MAPK3, MAPKAPK3, MAPRE3, MARCHF8, MARK4, MAU2, MBNL1, MBNL2, MBOAT7, MCFD2, MCM10, MCM2, MCM3, MCM4, MCM5, MCM6, MCM7, MCOLN3, MCRS1, MDC1, MDM2, MED14, MED21, MED24, MED6, MEF2C, MELK, METTL9, MGLL, MICU2, MIOS, MIS18A, MITF, MKI67, MKNK2, MLF1, MLF2, MMP15, MMP16, MMP20, MMP26, MOAP1, MORF4L2, MPHOSPH9, MPL, MPP2, MPP3, MR1, MREG, MRFAP1L1, MRM2, MRPL57, MRPS14, MRPS18B, MRPS31, MS4A3, MSH6, MSX2, MTDH, MTERF1, MTERF3, MTMR3, MTRF1, MTRR, MTSS1, MUC1, MUC4, MXD3, MYBL1, MYBL2, MYBPC1, MYCBP2, MYH14, MYL2, MZF1, N4BP2L1, N4BP2L2, N4BP3, NAB1, NABP1, NAMPT, NAT1, NAT10, NAV2, NCAPG, NCAPG2, NCAPH, NCOA3, NDUFA6, NDUFB1, NDUFB3, NDUFB8, NEDD9, NEIL3, NEK2, NELL2, NEMP1, NETO2, NEU3, NF1, NHERF1, NKAIN1, NKAPD1, NKIRAS2, NKTR, NLRP1, NME8, NOAZFP, NOC2L, NOL6, NOP16, NOP53, NOP56, NPC1L1, NPEPL1, NPIPA1, NPLOC4, NPRL3, NPTX1, NQO1, NR1H2, NR2F6, NR3C1, NRBP1, NRCAM, NRXN3, NSD1, NSD2, NSD3, NSDHL, NSF, NSG2, NSUN5, NUCB1, NUDT3, NUDT4, NUMB, NUP107, NUP160, NUP210, NUP50, NUP62, NUP62CL, NUP85, NUP93, NUSAP1, NXPE3, OARD1, OAS3, OBI1, OCEL1, OCRL, ODC1, OGDHL, OGFRL1, OIP5, OLA1, OLFM1, OPA1, OR2B6, OSGEP, OSGIN2, OTULINL, OVOL1, OXA1L, PACSIN2, PALS1, PAPOLA, PARP1, PARP2, PARP3, PARPBP, PATJ, PBK, PCLAF, PCM1, PCNA, PCNX1, PCNX4, PCYOX1L, PDC, PDCD2, PDCD4, PDCD6, PDE4B, PDE6A, PDGFB, PDGFC, PDHB, PDHX, PDK3, PDLIM4, PDLIM5, PDPR, PDSS1, PDXK, PDZD7, PDZK1IP1, PELI1, PFDN5, PFKL, PFKP, PGBD5, PHF3, PHLDA1, PHLDA2, PHLPP2, PI4KA, PIAS4, PIDD1, PIEZO1, PIGH, PIGK, PIGO, PIGZ, PIK3IP1, PIK3R1, PIMREG, PIP, PIP4K2B, PIP4K2C, PIR, PKMYT1, PKP4, PLA1A, PLA2G3, PLAAT1, PLCG1, PLCH1, PLCL2, PLCXD1, PLEKHS1, PLK1, PLK2, PLOD3, PLPPR4, PLXDC2, PLXNA3, PMM2, PMPCB, PNMA2, PNPLA4, PNRC1, POFUT2, POLA2, POLD1, POLE, POLE2, POLQ, POLR1G, POLR2C, PON2, POU3F1, PPA2, PPARA, PPDPF, PPEF2, PPFIA1, PPFIA4, PPM1E, PPM1G, PPP1R7, PPP2R1A, PPP2R2A, PPP2R5C, PPP3CC, PPP5C, PPP6R1, PRC1, PRDM2, PRDM4, PRDX6, PRG2, PRIM2, PRKAR1A, PRKRA, PRMT1, PRMT2, PRPF31, PRR7, PSD3, PSEN1, PSIP1, PSKH1, PSMA2, PSMC3IP, PSMD11, PSMD2, PSMD3, PSMD5, PSME3, PSME3IP1, PSRC1, PTBP1, PTCD2, PTCH1, PTDSS1, PTEN, PTGER3, PTK2, PTOV1, PTP4A3, PTPN1, PTPN11, PTPRN2, PTPRO, PTPRU, PTTG1, PUF60, PUS3, PVALB, PWP2, PYCARD, PYCR1, PYCR3, PYY, R3HCC1, RAB27A, RAB33B, RAB3A, RAB5C, RAB7A, RAC1, RACGAP1, RAD51, RAD51AP1, RAD51D, RAD54B, RAD54L, RAE1, RALGPS1, RAMP1, RANBP10, RANBP17, RANBP6, RANBP9, RAPGEF4, RAPGEFL1, RARA, RASAL2, RBM14, RBM3, RBM42, RC3H2, RCBTB2, RCE1, RDH11, RDX, RECQL4, REEP4, RELA, RERGL, RETREG2, REXO2, RFC4, RFC5, RFWD3, RGS10, RGS11, RGS4, RGS7, RHBDF2, RHOD, RIMS2, RIN2, RINT1, RIOK3, RIPK1, RIPK2, RIPOR1, RIPPLY3, RITA1, RLF, RMC1, RMI1, RMND5B, RNASEH1, RNASEH2A, RNF123, RNF187, RNF220, RNF24, RNF4, RNF44, RNFT2, RNPS1, ROCK2, RPL10, RPL10L, RPL11, RPL12, RPL13A, RPL14, RPL22, RPL24, RPL26, RPL29, RPL3, RPL31, RPL35A, RPL36, RPL36A, RPL36AL, RPL4, RPL5, RPL6, RPL9, RPLP1, RPN2, RPP30, RPS12, RPS13, RPS15A, RPS16, RPS17, RPS18, RPS24, RPS25, RPS27, RPS28, RPS3, RPS4X, RPS6, RPS7, RPS8, RPS9, RRM1, RRM2, RSBN1, RSL1D1, RSL24D1, RTF1, RTN1, RTRAF, RUBCNL, RUNDC3A, RUSC1, RUSF1, RWDD1, RWDD2B, S100A13, S100A14, SARAF, SAV1, SBF1, SC5D, SCAMP1, SCAMP5, SCD, SCN5A, SCNN1B, SCP2, SCPEP1, SCRIB, SDHA, SDHD, SDS, SEC11A, SEC22B, SEC61A2, SELENOP, SEMA3F, SENP5, SEPTIN10, SERPINA1, SERPINB1, SERPINE1, SESN1, SETD1B, SETD6, SEZ6L, SEZ6L2, SF3A3, SF3B1, SF3B3, SF3B4, SFPQ, SFSWAP, SH3BGRL, SH3GL1, SHARPIN, SHB, SHCBP1, SHQ1, SHROOM2, SIGLEC15, SIK3, SIM2, SIRT5, SIX1, SIX2, SIX3, SKA1, SLC11A2, SLC12A3, SLC12A7, SLC16A4, SLC17A9, SLC19A1, SLC1A2, SLC1A4, SLC1A5, SLC20A1, SLC25A1, SLC25A10, SLC25A12, SLC25A21, SLC25A37, SLC26A3, SLC30A5, SLC31A2, SLC35B1, SLC35D2, SLC35E3, SLC36A1, SLC38A7, SLC39A8, SLC43A3, SLC4A1AP, SLC4A2, SLC4A7, SLC4A8, SLC52A2, SLC6A1, SLC6A2, SLC6A9, SLC7A1, SLC7A5, SLC7A6, SLC8A2, SLCO4A1, SLFN12, SLIRP, SMARCA2, SMARCA4, SMC1A, SMC2, SMC4, SMG7, SMIM14, SMOX, SMPDL3A, SNAI1, SNAP23, SNRPA, SNRPA1, SNRPB, SNW1, SNX3, SNX5, SORBS2, SORL1, SP100, SPA17, SPAG5, SPANXC, SPATA2, SPATA20, SPATA6, SPATA7, SPC25, SPCS2, SPCS3, SPDL1, SPPL2B, SPTBN4, SPTLC2, SQLE, SQOR, SQSTM1, SRC, SRSF11, SRSF8, ST3GAL1, STAMBPL1, STARD13, STAU2, STEAP1, STIL, STK17A, STK17B, STK26, STMN1, STRA6, STRN4, STX12, STX18, STX1A, STX7, SUCLG1, SUCLG2, SUGP2, SULT1C2, SULT2B1, SUPT3H, SUPT6H, SUPV3L1, SUSD6, SUV39H1, SWAP70, SYF2, SYN1, SYNC, SYNGR3, SYNJ2, SYPL1, TACC2, TACC3, TAF12, TAF4, TASL, TBC1D31, TBCD, TBCE, TBK1, TBX1, TBX6, TCOF1, TCP11L1, TEDC2, TENT4A, TERF2, TESK1, TFG, TGDS, TGM1, TGM2, THAP4, THEM6, THYN1, TICAM1, TIMELESS, TIMM17B, TIMM8B, TK1, TLK1, TLR3, TM2D1, TM9SF4, TMC5, TMED10, TMEM106C, TMEM123, TMEM126B, TMEM132A, TMEM156, TMEM208, TMEM214, TMEM243, TMEM50A, TMEM59, TMEM74B, TMEM87A, TMEM94, TMEM97, TMPO, TMPRSS3, TMT1A, TNFRSF10B, TNFRSF10C, TNFRSF11B, TNFRSF14, TNFSF10, TNFSF14, TNRC6B, TOB2, TOMM34, TOMM70, TOP2A, TOP3A, TOP6BL, TOPBP1, TP53I11, TPI1, TPM1, TPP1, TPT1, TPX2, TRAF3IP2, TRAK2, TRAPPC10, TRAPPC3, TRAPPC9, TRIB1, TRIB3, TRIM13, TRIM23, TRIM24, TRIM28, TRIM44, TRIM48, TRIM5, TRIM62, TRIP13, TRIP6, TRMO, TROAP, TSEN34, TSSK2, TTC13, TTC38, TTC4, TTK, TTLL5, TUBA1B, TUBA1C, TUBB, TUBB2A, TUBB3, TUBB4B, TUBG1, TXN2, TXNRD1, TYMS, TZMP1, U2AF2, UAP1L1, UBA1, UBA3, UBAP2, UBAP2L, UBB, UBC, UBE2A, UBE2C, UBE2D4, UBE2E3, UBE2I, UBE2J1, UBE2M, UBE2S, UBE3A, UBE4B, UBL3, UBXN1, UBXN4, UCHL1, UFC1, UIMC1, UNC119, UNC119B, UNC45A, UPF3A, UQCRC2, USP10, USP11, USP3, USP33, USP8, VAC14, VARS1, VAT1, VAV3, VCP, VEZF1, VN1R1, VNN1, VPS35, VPS37C, VPS41, VPS4A, VPS51, VPS52, VPS8, VTI1B, VWA5A, WAPL, WARS2, WASHC5, WBP2, WDHD1, WDR82, WEE1, WIPF2, WWOX, WWP2, XPA, XPO6, XRCC4, XYLT1, YIF1A, YIPF1, YIPF6, YTHDF1, YWHAZ, ZBED1, ZBTB1, ZBTB10, ZBTB14, ZBTB18, ZC3H14, ZC3H3, ZFC3H1, ZFHX3, ZFP36L2, ZFPL1, ZMYM2, ZMYM3, ZMYM5, ZMYND8, ZNF106, ZNF124, ZNF154, ZNF189, ZNF217, ZNF22, ZNF226, ZNF227, ZNF267, ZNF274, ZNF277, ZNF3, ZNF32, ZNF335, ZNF34, ZNF365, ZNF395, ZNF426, ZNF444, ZNF45, ZNF473, ZNF556, ZNF562, ZNF606, ZNF695, ZNF814, ZSCAN18, ZWINT, ZXDC, ZZZ3

Column: pone.0167585.s006.xlsx-S2C-Unnamed_2
Genes (79): ABCC5, ADAMTS8, ADGRL1, AGO2, AP1G1, ATP6V1C1, BCKDHB, BRCA1, C1RL, CASP8, CCNF, CNOT2, CXCL13, DCPS, DIXDC1, DOCK3, DSCC1, DTL, DUOX1, EEF1A2, EIF4B, EIF4EBP2, EPN3, FBXW4, FKBP2, GDPD3, GLRX, GPBP1L1, GPC1, GTF3C1, HGH1, INSIG1, IPO9, ISYNA1, KIF11, KIF18B, KLHL9, LACTB2, LMF1, M6PR, MAP1B, MAPK9, MRPS31, MSL3, MTRF1, MYCBP2, NPC1L1, PCID2, PPA1, PPFIA1, PTP4A3, PUS3, RACGAP1, RANBP17, RINT1, RPL10, RPL10L, RPL13A, RPL3, RPL5, RPS16, RPS6, RPS8, SF3B4, SHARPIN, SLC35E3, SLC7A6, SP100, SQSTM1, STAU2, STEAP1, SUSD6, TAF12, TFAM, THYN1, TNNI3K, ZBTB10, ZC3H15, ZNF217

Column: pone.0167585.s006.xlsx-S2C-Unnamed_9
Genes (510): ABCF2, ABHD14A, ACAA1, ACSF2, ACTR3, ADGRG1, AGO2, AIMP2, AKAP7, ANK2, ANKRD11, ANP32E, AP1G1, AP3S2, APOBEC3C, AQP1, ARF1, ARHGEF3, ARHGEF7, ARL6IP5, ASPM, ATP2A2, AURKA, AURKB, AVL9, AZGP1, B3GALNT1, BAZ1A, BEND5, BIN1, BIRC5, BLM, BOP1, BORA, BRCA1, BRD7, BTD, BUB1, BUB1B, C3, CACYBP, CARHSP1, CAST, CBX3, CCDC59, CCDC86, CCNA2, CCNB1, CCNB2, CCNE1, CCNE2, CCNF, CCT5, CDC20, CDC25A, CDC25C, CDC45, CDC6, CDC7, CDCA3, CDCA8, CDK1, CDK2, CDKN3, CDT1, CENPA, CENPE, CENPF, CENPI, CENPN, CENPU, CEP152, CEP55, CFL1, CHEK1, CHMP1A, CHORDC1, CHPF2, CIAO1, CIAO2B, CIAPIN1, CIRBP, CKAP2, CKAP5, CKS2, CLINT1, CLU, CMC2, COQ9, CRCP, CRY2, CSE1L, CSF2RA, CTDSPL, CTPS1, CTPS2, CTSV, CTTN, CX3CR1, CXCL12, CYB5A, CYCS, CZIB, DBF4, DCUN1D4, DDX21, DDX27, DDX39A, DDX41, DEPDC1, DHCR7, DHFR, DHTKD1, DKC1, DLG3, DLGAP5, DNA2, DNAAF5, DNAJC9, DNMT3B, DOK1, DONSON, DPP3, DSCC1, DTL, DUSP4, DZIP1, E2F8, ECT2, EDC4, EEF1A1, EGLN1, EIF3B, EIF3F, EIF3G, EIF3L, EIF4B, ELMO3, ELN, ELOVL5, ELOVL6, ENPP2, EPHX2, EPS15L1, ESPL1, ESRP1, ESRP2, EZH2, FAM107A, FANCA, FANCG, FANCI, FAR2, FBXL6, FBXO28, FBXO5, FBXW4, FCER1A, FEN1, FERRY3, FGF18, FLRT2, FMOD, FN1, FOXD1, FOXM1, GABPB1, GALNS, GAPDH, GAPVD1, GAS7, GATAD2A, GCLC, GCLM, GDI1, GGCT, GGH, GIGYF2, GINS1, GINS2, GJA4, GMFB, GPI, GPRC5A, GPSM2, GTF2H4, GTPBP4, GTSE1, GYPC, H2AX, H4C8, HACL2, HBP1, HDGF, HELLS, HIGD1B, HJURP, HLA-DMA, HLA-DPA1, HLA-DPB1, HLA-DRA, HMGCR, HMMR, HNRNPAB, HPRT1, HSP90AA1, HSPD1, HSPH1, HTATSF1, IDH3A, IFNGR2, IFT56, IGBP1, IGF1, IL16, IMPDH1, INTS7, IPO9, ITCH, IVNS1ABP, JMJD6, KAT6A, KATNB1, KCTD5, KIF11, KIF14, KIF15, KIF18A, KIF18B, KIF20A, KIF23, KIF2C, KIF4A, KLHDC10, KLHDC4, KLHL7, KNTC1, KPNA6, KREMEN2, KYAT3, LAMB2, LAPTM4B, LARP4, LARP4B, LDLRAP1, LIN28A, LMBRD1, LMNB1, LONP1, LPAR1, LPCAT1, LRFN4, LRIF1, LRIG1, LRP8, LRRC59, LRRN3, LSM5, LSR, LST1, MAD2L1, MAGEA1, MAGOHB, MARCHF6, MBD5, MBOAT7, MCAM, MCM10, MCM2, MCM4, MCM6, MEAK7, MED14, MEF2A, MEF2C, MELK, MEOX2, MFN1, MIS18A, MKI67, MLF1, MLLT11, MN1, MNAT1, MON1B, MPHOSPH9, MRE11, MRM2, MTDH, MYBL1, MYBL2, MYOM2, N4BP1, N4BP2L1, NAA15, NAT10, NCAPD3, NCAPG, NCAPG2, NCAPH, NDC80, NEIL3, NEK2, NELFA, NEMP1, NFKB1, NKIRAS2, NMU, NOP16, NOP53, NSD2, NUDT15, NUDT4, NUP107, NUP62, NUSAP1, OGFRL1, OIP5, OPA1, OSBPL1A, PAK1IP1, PAK2, PAQR4, PARP2, PARP3, PBK, PCLAF, PCM1, PDE1A, PDHA1, PDHX, PDK3, PDSS1, PEX13, PFKP, PIK3IP1, PIK3R1, PIMREG, PINK1, PIR, PKMYT1, PKP4, PLAAT1, PLK1, PLK2, PLK4, PLOD2, PLP2, PNO1, PNP, PNRC1, POLA2, POLE2, POLQ, POLR2C, POLR2D, POLR2H, PPAT, PPFIA1, PPIA, PRC1, PRKCI, PROSER1, PRPF31, PRPF40A, PSMD10, PSRC1, PTP4A2, PTTG1, PUM3, PYCR3, RAC1, RACGAP1, RAD51, RAD51AP1, RAD54B, RAD54L, RALA, RALGPS1, RECQL4, REEP4, RFC3, RFC4, RFC5, RFWD3, RMC1, RMI1, RNASEH1, RNASEH2A, RNFT2, RNMT, RPAP3, RPIA, RPL11, RPL14, RPL22, RPL26, RPL29, RPL3, RPL4, RPL9, RPLP1, RPS16, RPS27L, RPS28, RPS4X, RPS8, RRM2, RRP15, RSRC1, RTN1, SAXO6, SDHD, SEC61A2, SESN1, SF3B3, SFXN1, SHCBP1, SHMT2, SIGLEC15, SKP2, SLC25A16, SLC35A2, SLC38A7, SLC52A2, SLC68A1, SLC7A5, SMC1A, SMC2, SMC4, SMUG1, SNRPA1, SPAG5, SPC25, SPDL1, SPG7, SPTSSA, SQLE, SRPK1, SRSF5, STAM, STARD13, STAU1, STIL, STK26, STMN1, STX18, STX1A, STX3, SUCLG2, TACC3, TBC1D22A, TDG, TESK1, TGFB3, TGFBR2, THAP4, TIMELESS, TIMM17A, TK1, TMEM106C, TMEM208, TMEM97, TMPO, TNFRSF14, TOMM70, TOP2A, TPI1, TPSAB1, TPSB2, TPT1, TPX2, TREM1, TRIM24, TRIP13, TROAP, TSEN34, TSPAN4, TTC38, TTK, TTLL7, TUBA1B, TUBA1C, TXNIP, TXNRD1, U2AF2, UBA2, UBAP2, UBE2C, UBE2N, UBE2S, UCHL1, UCHL5, USO1, USP10, USP4, VARS1, VCP, VPS35, WAPL, WDR26, WIPF2, XPO1, XPOT, YIPF1, YIPF6, ZDHHC13, ZMYND8, ZNF200, ZWINT
